Source: Rummagene, which extracts columns of genes from supplementary tables. Genes are given as human symbols even where the study used another organism, and not in the table's order.

Genes (2293): A2M AADAT AASS ABCA3 ABCA8 ABCB7 ABCC3 ABCC6 ABCD3 ABHD14B ABHD2 ABHD5 ABR ABRAXAS1 ABRAXAS2 ACAA1 ACAA2 ACAD8 ACADL ACADS ACADSB ACAP1 ACBD3 ACBD5 ACE ACKR3 ACO1 ACOT11 ACOX1 ACOX2 ACOXL ACP6 ACSL1 ACSL5 ACSM1 ACSM3 ACTN3 ACTR2 ACTR8 ACVR1B ACVRL1 ACY1 ACYP1 ADAM18 ADAMTS8 ADAMTSL2 ADAT1 ADD1 ADGRE5 ADGRF1 ADGRF5 ADH1B ADM ADORA1 ADRA1B ADRB3 AEN AFF3 AFF4 AGER AGGF1 AGPAT1 AGR3 AGRP AGTR2 AHCYL1 AHCYL2 AHR AIDA AIPL1 AK1 AKAP10 AKAP11 AKAP13 AKAP6 ALAD ALAS1 ALAS2 ALCAM ALDH5A1 ALDH6A1 ALDH9A1 ALG1 ALKAL1 ALKBH8 ALOX15B ALOX5 ALOX5AP ALPL AMIGO1 AMPD1 AMTN ANGPT1 ANGPT4 ANK3 ANKAR ANKMY2 ANKRA2 ANKRD17 ANKRD28 ANKRD40 ANKRD42 ANKRD50 ANKS6 ANO5 ANOS1 ANTXR2 ANXA3 ANXA5 AOC3 AP1G1 AP1M1 AP1S1 AP1S2 AP1S3 AP2A2 AP2B1 AP3B1 AP3D1 AP3M1 AP3S2 APAF1 APBA1 APC APEH APELA APLN APLP2 APOH APPL1 AQP1 AQP4 AQR ARAF ARAP3 ARB2A AREG ARFIP1 ARHGAP1 ARHGAP10 ARHGAP12 ARHGAP18 ARHGAP20 ARHGAP27 ARHGAP29 ARHGAP31 ARHGAP44 ARHGAP6 ARHGEF2 ARHGEF3 ARHGEF38 ARHGEF9 ARIH1 ARL2BP ARL6IP4 ARL6IP5 ARMC9 ARMH3 ARPIN ARPIN-AP3S2 ARRDC3 ARSD ARSL AS3MT ASAH1 ASAH2B ASCL2 ASGR1 ASL ASNSD1 ATAD1 ATF6 ATG12 ATG7 ATP10A ATP10B ATP11A ATP13A4 ATP1A1 ATP6V0D1 ATP6V1B1 ATP6V1B2 ATP6V1D ATP7A ATP8A1 ATP9B ATRX ATXN7 AURKB AVL9 AXL AZGP1 AZI2 AZU1 B3GNT6 B3GNT7 B4GAT1 BAHD1 BARX1 BBOF1 BBS12 BBS2 BBS4 BBS7 BBS9 BCAT1 BCL10 BCL2L15 BCL6B BCLAF3 BECN1 BET1 BET1L BFAR BFSP2 BICRAL BLTP2 BLVRA BLZF1 BMP3 BMPR2 BNIP3L BNIP5 BOK BORCS7 BRD3OS BRI3 BRINP1 BROX BRPF3 BTBD1 BTBD16 BTBD8 BTBD9 BTC BTD BTF3 BTRC BZW1 C10orf95 C11orf58 C16orf46 C16orf89 C18orf63 C19orf33 C19orf44 C1GALT1 C1QL3 C1QTNF12 C1QTNF2 C1QTNF7 C1orf116 C1orf162 C1orf226 C3AR1 C3orf18 C3orf38 C4A C4BPA C4orf33 C4orf50 C5AR1 C5orf24 C7 C7orf57 C8orf34 C8orf48 C9orf152 CA13 CA3 CA4 CA6 CAB39 CABIN1 CACNA2D2 CACNB1 CADPS2 CALCRL CALML4 CAMK1 CAMK2D CAMK2G CAMLG CANT1 CANX CAP1 CAPG CAPN2 CAPN3 CAPN5 CAPN7 CAPN8 CARF CASD1 CASP8 CASS4 CAST CAT CAVIN2 CBR4 CC2D2A CCDC117 CCDC149 CCDC51 CCDC6 CCDC68 CCDC71 CCDC85A CCDC9B CCL11 CCL13 CCL17 CCL18 CCL23 CCL25 CCL5 CCNDBP1 CCNG1 CCNH CCNI CCNJL CCRL2 CCSER1 CCT6B CD151 CD163 CD177 CD19 CD1A CD1B CD1C CD1E CD207 CD209 CD27 CD2AP CD300C CD300LB CD300LF CD302 CD33 CD34 CD36 CD3D CD3E CD4 CD47 CD55 CD5L CD7 CD79A CD79B CD81 CD8A CD8B CD93 CDC42BPA CDC42EP1 CDCA3 CDH5 CDKL1 CDKL2 CDKL5 CDKN2AIP CDKN3 CEACAM6 CELF2 CEMIP2 CENPA CENPW CEP112 CEP120 CEP41 CEP44 CERKL CERS2 CERT1 CES2 CFAP210 CFAP221 CFAP263 CFAP36 CFAP46 CFAP69 CFAP97 CFD CFI CFLAR CFTR CGGBP1 CGN CGNL1 CHAMP1 CHCHD4 CHD1 CHD9 CHDH CHIC1 CHM CHMP2B CHMP3 CHMP7 CHP1 CHRDL1 CHTF8 CIMAP3 CIPC CISH CITED2 CKLF-CMTM1 CLASP2 CLBA1 CLCF1 CLCN3 CLDN12 CLDN18 CLDN23 CLEC14A CLEC3B CLEC4A CLEC5A CLIC5 CLINT1 CLOCK CLTC CLTRN CMTM1 CMTR2 CNDP2 CNFN CNIH3 CNOT1 CNOT8 CNR1 CNTN6 COBL COG8 COL4A3 COL6A6 COLEC12 COPB1 COPG2 COQ10B COX11 COX15 COX18 COX6B2 COX6C CPA3 CPA5 CPB2 CPEB2 CPEB4 CPLANE2 CPNE1 CPNE2 CPNE4 CPNE5 CPQ CPT2 CRAT CRBN CRCP CREB1 CREBL2 CREBRF CRK CRLF2 CRTAC1 CRTAP CRY2 CRYBG3 CRYL1 CRYZ CRYZL1 CSDE1 CSF1R CSF2 CSF2RA CSGALNACT2 CSNK1A1 CSNK1G3 CSPG5 CSRNP1 CST5 CTDSPL CTNNA1 CTNNB1 CTPS2 CTRC CTSD CTSE CTSG CTSH CTSO CTSZ CTTNBP2NL CTXND1 CUL7 CUX1 CX3CR1 CXCL13 CXCL16 CXorf65 CYB561D2 CYB5A CYB5D2 CYFIP1 CYFIP2 CYP20A1 CYP4B1 CYP4V2 CYP51A1 CYSLTR1 CYSTM1 CYTH3 DAAM2 DAB2 DAGLB DALRD3 DAPK1 DBNL DBT DCAF1 DCBLD2 DCP1A DCPH1 DCTD DCTN4 DCUN1D3 DDAH1 DELE1 DENND2B DENND4C DERL3 DGKD DHODH DHRS7 DHX15 DHX29 DIAPH1 DIAPH2 DIPK2B DIXDC1 DLC1 DLG4 DLL3 DMBT1 DMTN DNAAF11 DNAH2 DNAH5 DNAH6 DNAH7 DNAI3 DNAI7 DNAJB12 DNAJB14 DNAJC17 DNAJC3 DNALI1 DNM2 DNMBP DNMT3B DNMT3L DOCK11 DOCK4 DOCK6 DOCK7 DOCK9 DOK1 DOK4 DPP4 DPY19L1 DPYD DPYSL2 DRAM1 DRC4 DRGX DTWD2 DUOX1 DUOXA1 DUSP18 DUSP3 DUSP6 DUSP8 DYNC1I2 DYNC1LI2 DYNC2I1 DYNC2LI1 DYRK3 EAF1 EAF2 ECD ECHDC1 ECSCR EDA2R EDARADD EDEM1 EDIL3 EDNRA EDNRB EEF1A1 EEF1B2 EEF2 EFCAB14 EFCAB6 EFCC1 EFEMP1 EFHC2 EFL1 EFNA5 EFNB2 EFR3A EGR1 EHD2 EHD4 EID1 EIF3C EIF3G EIF3L EIF4B EIF4E EIF4EBP2 ELAPOR2 ELF1 ELFN2 ELMO3 ELN ELOVL1 EMB EMC3 EMCN ENC1 ENDOD1 ENPP4 ENTPD3 EPB41L4A EPB41L5 EPC1 EPDR1 EPHA10 EPHA7 EPHB4 EPHX4 EPM2AIP1 EPN2 EPS8 ERCC4 ERCC6L2 EREG ERG ERGIC1 ERI2 ERICH2 ERLEC1 ERLN ERMAP ERV3-1 ESAM ESD ESYT1 ESYT2 ESYT3 ETAA1 ETF1 ETFBKMT ETFDH ETV1 ETV5 EVA1A EVI5 EVPLL EVX2 EXOC4 EXOC6 F11 F13A1 F2RL1 F8 FABP3 FAF2 FAH FAM107A FAM114A2 FAM13A FAM161B FAM162B FAM184A FAM185A FAM219B FAM81A FAM81B FAM86B1 FAM86B2 FAM8A1 FAN1 FARP1 FARS2 FAT4 FAXDC2 FBP1 FBXL17 FBXL20 FBXL3 FBXL5 FBXO38 FBXO8 FBXW11 FBXW4 FCER1A FCGBP FCGR2A FCGR3A FCGRT FCHO2 FCN1 FCN3 FCRL3 FCRL5 FCRLA FCSK FDCSP FDXACB1 FEM1C FES FEZ2 FGD4 FGD5 FHIP1B FHL1 FHOD1 FILIP1L FITM2 FKBP11 FKBP5 FLII FLRT3 FLT4 FLVCR2 FMN1 FMO5 FNDC3A FNIP2 FOLR1 FOLR2 FOS FOXA2 FOXP1 FPR3 FRMD4B FRY FTO FUCA1 FYCO1 G3BP2 GAB1 GAL3ST1 GALK2 GALNT10 GALNT12 GALNT5 GALNT7 GANC GAPVD1 GATA1 GATAD1 GBE1 GBGT1 GBP5 GCC1 GCC2 GCH1 GCHFR GDAP2 GDE1 GDF10 GDF15 GEMIN5 GFI1 GFPT1 GGACT GGCX GGT1 GGTLC1 GGTLC2 GGTLC3 GHDC GIN1 GJB1 GKN2 GLB1 GLB1L2 GLB1L3 GLDC GLIS3 GLOD5 GLP1R GLYR1 GMIP GMPR2 GNA11 GNAI2 GNAQ GNG12 GNL3L GNLY GNPDA2 GOLGA4 GOLM2 GOLPH3L GOLT1A GORASP1 GPATCH4 GPD1 GPD1L GPER1 GPIHBP1 GPR108 GPR146 GPR15 GPR158 GPR15LG GPR18 GPR19 GPR20 GPR34 GPRC5A GPRC5C GPX3 GRB7 GRID2IP GRSF1 GSN GSPT1 GSTCD GTF2H2C GTF2I GTPBP10 GUCD1 GUCY1A2 GUF1 GUSB GZMA GZMB GZMH HADHA HAPSTR1 HAUS4 HAVCR1 HBA1 HBB HBEGF HBP1 HDAC11 HDAC3 HDX HECW2 HEMK1 HEMK2 HEPHL1 HERC3 HERPUD2 HES5 HEXB HHAT HHEX HHIP HHLA2 HIBADH HIP1 HIPK1 HIPK3 HKDC1 HLA-DOA HLA-DPA1 HLA-DPB1 HLA-DQB1 HLA-DRA HLA-DRB1 HLA-DRB5 HLCS HLF HMG20A HMGXB3 HNF1B HNMT HOPX HOXD1 HOXD10 HOXD13 HOXD9 HPDL HPGD HPGDS HPS6 HRCT1 HRH1 HRH4 HS6ST2 HSD17B11 HSD17B12 HSD17B4 HSD17B6 HSDL2 HSPA12B HSPA4 HSPA8 HSPB6 HYAL2 IARS2 IBTK ICAM1 ICAM5 IDE IDO1 IFIT5 IFITM2 IFNAR1 IFNG IFRD2 IFT22 IFT38 IFT54 IFT57 IFT88 IGBP1 IGIP IGLL1 IGLL5 IK IL12RB2 IL17RA IL17REL IL18RAP IL1R1 IL33R IL37 IL6R ILK IMPDH2 INAFM2 INMT INPP5A INSIG2 IP6K1 IPO11 IPO5 IPO7 IQCE IQCK IQGAP1 IRF4 IRX5 ITFG1 ITGA1 ITGA10 ITGA2 ITGA3 ITGA8 ITGA9 ITGAM ITGB1 ITGB2 ITGB3 ITGB6 ITPR1 ITPR3 ITPRID2 IVD JCAD JMJD1C JOSD1 JPH4 JSRP1 KANK2 KANK3 KAT5 KAT6B KBTBD11 KBTBD4 KCNJ15 KCNJ5 KCNK17 KCNK3 KCNK5 KCNN2 KCNQ1 KCNQ3 KCNQ4 KCNQ5 KCTD10 KCTD12 KCTD18 KCTD21 KDM3B KDR KHNYN KIAA0408 KIAA0753 KIAA1143 KIAA1191 KIF13A KIF13B KIF1C KIF5B KIF9 KIFAP3 KIRREL1 KITLG KLF13 KLF15 KLF6 KLF9 KLHDC10 KLHDC7A KLHDC7B KLHDC8B KLHL11 KLHL18 KLHL2 KLHL20 KLHL4 KLHL9 KNDC1 KRABD2 KRCC1 KRT24 KRT7 LACTB2 LAG3 LAIR1 LAMA2 LAMC3 LAMP3 LARS2 LAX1 LCA5 LCA5L LDLR LEMD1 LEPROT LGI3 LGMN LHCGR LHFPL2 LHX2 LIAS LIG4 LILRB5 LIMCH1 LIMD1 LIMS1 LIPA LIPH LMBRD1 LMNA LMO3 LMO7 LMTK1 LNX2 LONP2 LONRF2 LONRF3 LPIN2 LPP LRATD2 LRBA LRCH4 LRP10 LRP2BP LRPAP1 LRRC20 LRRC31 LRRC36 LRRC41 LRRC52 LRRC8E LRRFIP1 LRRK2 LRRN4 LTA4H LTN1 LUZP1 LY86 LY9 LYPD6B LYSMD3 LYST LYVE1 LYZ LZTFL1 MACC1 MACF1 MACROD2 MAGED2 MAGEE2 MAGI1 MAGI2 MAGI3 MAJIN MALL MALRD1 MAMDC2 MAML3 MAMSTR MAN2A1 MAN2B1 MANEAL MAOA MAP1LC3B MAP1S MAP2K4 MAP2K5 MAP3K1 MAP3K15 MAP3K20 MAP4K1 MAP9 MAPK1 MAPK13 MAPK9 MAPKAPK3 MAPRE2 MARCO MARK1 MARVELD2 MAT2B MATCAP2 MBLAC2 MBNL2 MBP MBTPS2 MCEMP1 MCFD2 MCL1 MCM3AP MCOLN1 MCTP2 MCU MDFIC MDM2 MED16 MED18 MEF2A MEF2B MEF2C MEF2D MEGF11 MEGF6 MEGF9 MEI1 MERTK MESP1 MET METTL13 METTL14 METTL15 MFAP3 MFSD8 MGAT4B MGLL MGRN1 MGST1 MICAL2 MICU1 MID1IP1 MIDN MIER1 MIER3 MINDY1 MINDY4 MIOS MIPEP MITF MIXL1 MKLN1 MKRN2OS MLH1 MLLT3 MLPH MLX MLYCD MMAA MMP24 MMP28 MMS19 MMUT MNDA MOAP1 MOB1B MOB4 MOCS1 MOCS2 MON1A MON1B MORN4 MOSPD2 MPRIP MRC1 MRPL51 MRPS27 MRTFB MS4A1 MS4A15 MS4A2 MS4A3 MS4A4A MS4A4E MS4A6A MS4A7 MSH3 MSN MSR1 MSRA MST1R MTM1 MTMR10 MTMR14 MTMR6 MTR MTREX MTRR MUC1 MUC21 MUC22 MUC3A MUCL3 MVP MYBL2 MYBPH MYBPHL MYCT1 MYD88 MYH11 MYL12A MYO1B MYO1C MYO1G MYO5B MYO5C MYO9A MYOF MYOM2 MYOZ1 MYRF MYZAP MZB1 NAALADL2 NACC2 NAF1 NAGA NAGS NAPEPLD NAPG NAPSA NBEA NBEAL1 NBR1 NCAM2 NCOA2 NCOA4 NCR1 NCR3 NDFIP1 NDNF NDUFAF1 NDUFS1 NEDD9 NEIL2 NEK1 NEK11 NEK4 NEK6 NEK9 NFATC3 NFIC NFIX NFU1 NHEJ1 NHERF2 NIBAN2 NICN1 NIPA2 NIPAL3 NIPSNAP2 NKG7 NKIRAS1 NKX2-1 NLRC4 NLRP3 NLRX1 NME5 NME6 NMNAT2 NOD1 NOS1AP NOSTRIN NPC2 NPFFR1 NPR1 NR2F1 NR3C1 NR3C2 NR5A2 NRGN NRIP1 NRP1 NRP2 NT5C2 NT5E NTN4 NUBP1 NUBPL NUDCD2 NUDCD3 NUDT12 NUDT13 NUDT16 NUDT17 NUFIP2 NUGGC NUMB NUP62CL NUTM2A NUTM2D NXF3 NXPE4 NYNRIN OCIAD2 OCLN ODAD2 OGDH OGFOD1 OGG1 OGN OIT3 OMA1 OPHN1 OR2B6 OR51E1 OSBPL3 OSCAR OSCP1 OSGEPL1 OSMR OSR2 OVCH1 OVOL3 OXA1L OXR1 P2RX5 P2RY12 P2RY13 PACSIN2 PAFAH2 PAG1 PALD1 PALS1 PAM PAPSS2 PAQR5 PAQR8 PARD6B PARP3 PARP4 PARP8 PARVA PATJ PBOV1 PBRM1 PBX2 PBX3 PCBD2 PCDH1 PCDH12 PCDH17 PCDHAC2 PCDHB7 PCDHGA10 PCDHGA11 PCDHGA9 PCDHGB6 PCDHGC3 PCTP PCYOX1 PDCD6IP PDE12 PDE1C PDE4A PDE4C PDE9A PDGFC PDHB PDK4 PDP2 PDPK1 PDS5A PDZD8 PEBP4 PECAM1 PEDS1 PELO PEX1 PEX11B PEX12 PEX19 PFDN1 PFKFB2 PGC PGGT1B PGM1 PGPEP1 PGR PHACTR1 PHAX PHC2 PHETA2 PHF14 PHKA1 PHKB PHLDB1 PI3 PID1 PIF1 PIGA PIGB PIGR PIGU PIGV PIK3C2A PIM2 PIP4K2A PITPNM3 PJA1 PJA2 PKN1 PLA2G12A PLA2G12B PLA2G1B PLAAT3 PLAT PLCD1 PLCH1 PLCXD3 PLD4 PLEKHA5 PLEKHA7 PLEKHB2 PLEKHM1 PLEKHM3 PLIN3 PLLP PLOD2 PLPPR1 PLS1 PLS3 PMP22 PMPCB PMVK PNMA2 PNOC PNPLA6 PNPO PODXL POFUT3 POLDIP3 POLH POLK POLL POLR1F POLR2C POLR2M POLR3GL POMC PON2 PON3 POU2AF1 POU2F2 PPA1 PPA2 PPARG PPIL3 PPIL6 PPIP5K2 PPP1R1B PPP1R27 PPP1R3C PPP1R9A PPP2CB PPP2R2A PPP2R5A PPP2R5C PPP3CA PPP3CB PRAM1 PRDM1 PRDM16 PRDM5 PRDM8 PREPL PRG4 PRICKLE2 PRKAR1A PRKAR2A PRKCA PRKCD PRKCE PROS1 PRR15L PRRC1 PRRG1 PRSS16 PRTN3 PRX PSD3 PSEN1 PSKH1 PSORS1C1 PTAR1 PTCD2 PTCH1 PTCRA PTEN PTGR3 PTP4A1 PTPN18 PTPN4 PTPN9 PTPRB PTPRE PTPRG PTPRH PTPRJ PTPRM PTPRO PTRH1 PTTG1IP PUDP PURA PUS10 PWWP2A PYDC1 PYGB PYHIN1 QNG1 RAB11FIP1 RAB11FIP2 RAB11FIP5 RAB14 RAB15 RAB27A RAB27B RAB33B RAB43 RAB44 RAB5C RAB7B RABGAP1L RACK1 RAD50 RAI1 RALB RANBP17 RANBP9 RAP1A RAP1GAP RAPGEF2 RAPGEF5 RAPH1 RARA RARS1 RASA1 RASEF RASGEF1B RASGRF1 RASGRP4 RASL11A RBKS RBL2 RBM22 RBM3 RBM41 RBM43 RBP4 RBPMS RBSN RCAN2 RCHY1 RDH16 REEP6 REL RELL1 REN RENBP REPS2 RETN RETSAT RFTN1 RFX1 RGCC RGL1 RGS17 RGS18 RGS3 RHOA RHOBTB1 RHOBTB2 RHOT1 RILP RIMBP3 RIOK2 RIPOR3 RLIM RMDN2 RMDN3 RMND5B RNASE1 RNF111 RNF123 RNF128 RNF135 RNF14 RNF141 RNF145 RNF225 RNF41 RNH1 RNLS RNMT ROBO2 ROBO4 ROR1 RORC ROS1 RP2 RPGR RPL10A RPL14 RPL15 RPL3 RPL3L RPS6KA2 RPS6KA3 RRAD RRM2B RRP8 RS1 RSBN1 RSL1D1 RSPH3 RSPO2 RSPRY1 RTL6 RTP5 RUFY1 RUMY3 RUNX1 RUSF1 RYBP S100A6 S100A7 S100A8 S1PR1 SAA1 SAA2 SAA2-SAA4 SAA4 SACK1E SACM1L SALL2 SAMD4A SAR1B SARM1 SBDS SCAI SCAMP2 SCAMP4 SCAPER SCARF1 SCEL SCGB1C1 SCGB3A1 SCGB3A2 SCN1A SCN2B SCN3A SCN4B SCN7A SCP2 SCRN3 SCTR SDC3 SDC4 SDCBP SDCCAG8 SDHC SDR16C5 SEC14L4 SEC14L6 SEC22C SEC23B SEC23IP SEC24A SEC24B SEC24C SEC24D SECISBP2L SEL1L3 SELENBP1 SENP8 SEPSECS SERINC1 SERPINA1 SERPINB1 SERPINB6 SERPINB8 SERPIND1 SETD7 SETDB2 SETMAR SEZ6L2 SFRP5 SFTA2 SFTPA1 SFTPA2 SFTPB SFTPC SFTPD SFXN3 SGCA SGMS2 SGPP2 SH2D4A SH2D4B SH3D19 SH3GLB1 SH3RF1 SHC3 SHE SHF SHH SHISA3 SHLD2 SHOC2 SHQ1 SHROOM3 SHROOM4 SIAE SIGLEC1 SIGLEC7 SIGLEC9 SIRPG SIRT1 SIRT3 SIT1 SKAP2 SKIC3 SKP1 SLA2 SLAIN1 SLAIN2 SLAMF6 SLC10A7 SLC15A2 SLC16A2 SLC16A4 SLC16A5 SLC16A7 SLC16A9 SLC17A5 SLC18A2 SLC1A1 SLC1A5 SLC1A7 SLC22A3 SLC22A31 SLC24A1 SLC25A15 SLC25A23 SLC25A24 SLC25A26 SLC25A38 SLC25A4 SLC25A46 SLC26A9 SLC27A1 SLC27A3 SLC29A1 SLC2A13 SLC30A5 SLC30A7 SLC30A9 SLC34A2 SLC35A1 SLC35A4 SLC35A5 SLC35B3 SLC35E1 SLC37A1 SLC39A10 SLC39A8 SLC40A1 SLC41A1 SLC44A3 SLC46A1 SLC46A2 SLC49A3 SLC4A2 SLC4A4 SLC5A9 SLC60A1 SLC67A1 SLC6A14 SLC9A5 SLC9D1 SLCO2A1 SLCO2B1 SLCO6A1 SLF2 SLK SLMAP SLU7 SMAD5 SMARCA5 SMARCAD1 SMARCD3 SMCO4 SMCR8 SMG6 SMIM14 SMIM20 SMURF1 SMURF2 SNAPC2 SNED1 SNRPF SNRPN SNX1 SNX13 SNX14 SNX18 SNX19 SNX2 SNX21 SNX25 SNX27 SNX30 SNX33 SOCS6 SON SORBS1 SORT1 SOWAHB SPAAR SPAG9 SPART SPATA12 SPATA18 SPATA6 SPATA6L SPATS2L SPDYC SPECC1L SPG11 SPINK9 SPIRE1 SPNS2 SPRED1 SPRED2 SPRY2 SPRY4 SPTBN1 SPTLC3 SPTY2D1 SRBD1 SRCAP SRD5A3 SREK1IP1 SRFBP1 SRPX SRPX2 SRSF8 ST3GAL1 ST3GAL5 ST6GALNAC6 ST7 STAC STAM2 STAMBP STARD5 STARD8 STBD1 STEAP3 STEAP4 STING1 STK16 STK17B STK32A STK39 STMN1 STN1 STRADB STX12 STX18 STXBP4 SUCLG2 SULT1C2 SUMF1 SUMF2 SUSD1 SUSD2 SYDE2 SYNC SYNDIG1L SYNE1 SYNJ1 SYT8 SYTL2 SYTL4 TADA2B TADA3 TAF7 TAGLN2 TANGO6 TAPT1 TAS1R3 TASOR TATDN3 TAX1BP1 TBC1D10C TBC1D12 TBC1D14 TBC1D19 TBC1D24 TBC1D25 TBC1D8B TBC1D9B TBL2 TBX4 TBX5 TBXAS1 TCAIM TCEA3 TCEAL2 TCF21 TCF25 TCF7L2 TCN2 TCP11L2 TCTN1 TEC TEK TENT2 TEP1 TERF2 TERF2IP TEX264 TFE3 TFIP11 TGFBR2 TGOLN2 THAP6 THEM4 THG1L THRA THRB THSD4 THTPA THUMPD1 THUMPD3 TICAM1 TIE1 TIGD6 TIGIT TIMM10B TIMP3 TIPARP TJP1 TK2 TLCD2 TLCD4 TLN2 TLR2 TLR4 TM4SF1 TM4SF18 TM4SF4 TM6SF1 TM9SF1 TM9SF2 TM9SF3 TMED1 TMED5 TMED7 TMEM100 TMEM106A TMEM106B TMEM108 TMEM125 TMEM128 TMEM132E TMEM144 TMEM150A TMEM163 TMEM164 TMEM167A TMEM167B TMEM170A TMEM184C TMEM192 TMEM231 TMEM236 TMEM243 TMEM245 TMEM252 TMEM43 TMEM53 TMEM62 TMEM63A TMEM63B TMEM86A TMEM87A TMEM87B TMEM92 TMEM98 TMEM9B TMF1 TMIGD3 TMPRSS2 TMT1B TMTC4 TMX4 TNFRSF10A TNFRSF10B TNFRSF10C TNFRSF11A TNFRSF13B TNFRSF13C TNFRSF17 TNFRSF25 TNFSF13 TNFSF15 TNFSF9 TNIK TNIP1 TNKS2 TNPO1 TNRC18 TNS1 TNXB TOB2 TOM1L1 TOP1 TOR1AIP1 TOR4A TOX4 TPCN1 TPK1 TPP1 TPP2 TPTE2 TPX2 TRABD2A TRABD2B TRAK2 TRAM1 TRAPPC11 TRAPPC13 TREM2 TRHDE TRIM13 TRIM23 TRIM34 TRIM36 TRIM38 TRIM4 TRIM5 TRIM6 TRIM61 TRIM68 TRIM8 TRIP12 TRIQK TRMT10A TRMT1L TRNT1 TROAP TSG101 TSPAN12 TSPAN17 TSPAN3 TSPAN4 TST TSTD2 TTC1 TTC19 TTC24 TTC38 TTLL11 TTYH1 TXNIP UBA3 UBAP1 UBD UBE2D3 UBE2D4 UBE2QL1 UBE3A UBE3C UBE4A UBLCP1 UBQLN2 UBR1 UBTD1 UBTD2 UBXN10 UBXN6 UBXN8 UEVLD UFC1 UFL1 UFSP2 UGP2 UGT3A2 ULK2 UMAD1 UNC13B UNC5CL UPRT UQCC3 URGCP USO1 USP12 USP16 USP19 USP25 USP27X USP38 USP4 USP44 USP53 USP54 UTP14C UTRN VAMP1 VAMP3 VAPA VARS1 VAT1 VCL VEGFD VEPH1 VEZF1 VEZT VIM VIPR1 VKORC1L1 VPREB3 VPS13C VPS18 VPS26C VPS35L VPS37B VPS41 VPS4A VPS50 VSIG1 VSIG2 VSIG4 VSTM4 VWA2 VWA8 WARS2 WASHC4 WDFY3 WDR1 WDR11 WDR13 WDR17 WDR31 WDR44 WDR48 WDR55 WFDC1 WFDC13 WIPF2 WLS WNT16 WNT3 WNT4 WWC1 WWC2 WWP2 XAGE1A XCL1 XCL2 XG XIAP XPC YIPF3 YIPF5 YPEL2 YTHDC2 YTHDF3 ZAP70 ZBP1 ZBTB14 ZBTB16 ZBTB18 ZBTB4 ZBTB47 ZBTB6 ZC3H6 ZCCHC24 ZCCHC4 ZCWPW2 ZDHHC1 ZDHHC15 ZDHHC21 ZDHHC3 ZDHHC4 ZDHHC7 ZFHX3 ZFP2 ZFP90 ZFYVE1 ZFYVE16 ZFYVE19 ZHX1 ZKSCAN5 ZMAT2 ZMAT4 ZMYM3 ZNF100 ZNF106 ZNF141 ZNF19 ZNF20 ZNF214 ZNF23 ZNF25 ZNF253 ZNF254 ZNF277 ZNF280D ZNF319 ZNF33B ZNF366 ZNF385B ZNF396 ZNF41 ZNF429 ZNF430 ZNF431 ZNF438 ZNF441 ZNF442 ZNF485 ZNF486 ZNF490 ZNF491 ZNF493 ZNF555 ZNF561 ZNF562 ZNF563 ZNF564 ZNF573 ZNF583 ZNF584 ZNF608 ZNF619 ZNF621 ZNF626 ZNF627 ZNF644 ZNF654 ZNF671 ZNF689 ZNF69 ZNF699 ZNF717 ZNF737 ZNF770 ZNF792 ZNF85 ZNHIT6 ZSCAN32 ZSWIM6 ZXDA ZXDB ZYG11B
Column: 12920_2022_1184_MOESM3_ESM.xlsx-Table_S17-Table_S17_DEGs_between_clusters_2_and_the_other_clusters
Caption: CIBERSORT algorithm. Feature engineering was conducted to filter OS-unrelated and cluster2-irrelevant variables (Additional file **3**)  Additional file 3. Supplementary Tables (S7-21)

Genes (1225): AATF ABCB1 ABCC10 ABCD2 ABL1 ABL2 ABR ABTB2 ACAP1 ACOT11 ACTB ACTN1 ACTR8 ACVR1 ADAM12 ADAMDEC1 ADAMTS12 ADAMTS14 ADAMTS2 ADAMTS4 ADAMTS7 ADAMTSL2 ADAMTSL5 ADAT1 ADGRA2 ADGRA3 ADGRG5 ADORA1 AEBP1 AFAP1 AGAP3 AGPAT1 AGPAT4 AGRN AHDC1 AHNAK2 AKAP6 AKT1 ALG1 ALOX15B AMPD2 ANGPTL1 ANGPTL2 ANKRD50 ANKS6 ANO10 ANO8 ANPEP ANTXR1 ANTXR2 AP1M1 AP2A2 AP3D1 AP5Z1 APBB2 APC2 APLN APLP2 APOBEC3D APOBEC3G APP ARAF ARAP3 AREG ARHGAP1 ARHGAP15 ARHGAP17 ARHGAP22 ARHGAP9 ARHGDIA ARHGEF17 ARHGEF18 ARHGEF2 ARHGEF40 ARMC5 ARPC1B ARVCF ASB1 ASPHD1 ATG9A ATP13A1 ATP13A2 ATP8B2 ATXN1 ATXN2L AVL9 AXIN1 AXL B2M B3GALT6 B3GNT4 B3GNT9 B4GALNT3 B4GALT7 B4GAT1 BACE1 BAG6 BAHD1 BAP1 BBS9 BCAR1 BCAT1 BCKDK BCL10 BCR BEND6 BFSP2 BGN BICC1 BIN2 BLK BMP1 BMS1 BOK BOP1 BRAT1 BRPF3 BTBD19 BTLA C11orf68 C17orf107 C1QTNF2 C1QTNF6 C1orf216 C3orf18 C3orf80 C6orf47 CABIN1 CACNA1H CACNB1 CAD CALHM6 CAMTA2 CAPN15 CAPN2 CARD10 CARM1 CAVIN1 CAVIN3 CBARP CCDC102A CCDC22 CCDC59 CCDC9B CCL19 CCL4 CCL5 CCM2 CCR7 CCT6A CD160 CD19 CD2 CD200R1 CD226 CD244 CD247 CD248 CD27 CD276 CD38 CD3D CD3E CD3G CD40LG CD48 CD5 CD52 CD6 CD69 CD7 CD72 CD79A CD79B CD8A CD8B CD96 CDC37 CDC42BPA CDC42BPB CDC42EP1 CDH11 CDH13 CDK13 CDK5R1 CDKL5 CDKN1A CDR2 CEP164 CEP170B CERCAM CHLSN CHPF CHPF2 CHPT1 CHST14 CHST15 CILP2 CKLF-CMTM1 CLCN7 CLDN14 CLEC11A CLEC17A CLEC2D CLEC4G CLEC5A CLIP2 CLNK CMTM1 CMTM3 CNIH3 CNN2 CNOT12 CNR2 CNTNAP1 COA5 COG8 COL10A1 COL11A1 COL12A1 COL13A1 COL15A1 COL18A1 COL1A1 COL1A2 COL22A1 COL3A1 COL4A1 COL4A2 COL5A1 COL5A2 COL5A3 COL6A1 COL6A2 COL6A3 COL8A2 COLEC12 COLGALT1 COMMD3 COX5B COX6A1 COX7B CPLANE2 CPNE2 CPSF1 CPXM1 CR2 CREBBP CRMP1 CRTAM CRTAP CSF2 CSGALNACT2 CSMD2 CSNK1E CSPG4 CTDNEP1 CTLA4 CTNS CTTNBP2NL CUL7 CXCL10 CXCL11 CXCL13 CXCL9 CXCR3 CXCR6 CXorf65 CYB5R3 CYFIP1 CYS1 CYTH3 CYTIP DAAM2 DAB2 DACT1 DACT3 DAGLB DAPK3 DBN1 DBNL DCBLD1 DCBLD2 DCHS1 DCTN1 DCUN1D3 DDR2 DDRGK1 DDX41 DDX56 DENND2B DEXI DGAT1 DGKI DISP3 DKK3 DLG4 DLGAP4 DNAAF5 DNAJB2 DNAJC17 DNM1 DNM2 DNM3 DOCK6 DOCK7 DPP9 DPY19L1 DUSP10 DUSP6 DUSP7 DVL1 DYNC1H1 DYNC1LI2 EAF2 ECM1 EDA2R EDNRA EEF1AKMT3 EEF2KMT EFEMP2 EFNB2 EHBP1L1 EHD2 EHD4 EHMT2 EIF3B EIF3C EIF3G EIF4H ELFN1 ELFN2 ELOVL1 EMILIN1 EMP3 ENDOD1 ENG EOMES EPHB4 EPN2 EPYC EREG ERO1B ESM1 ESYT1 ETV1 ETV4 ETV5 EVA1A EVC EVC2 EVI5L EXT1 EXTL3 FABP3 FAM151A FAM171A2 FAM220A FAM78B FAP FASLG FASTKD4 FBXL18 FBXL19 FBXL6 FCER2 FCMR FCRL1 FCRL2 FCRL3 FCRL5 FCRL6 FCRLA FDCSP FHL3 FHL5 FHOD1 FHOD3 FIBCD1 FILIP1L FKBP14 FKBP7 FKBP9 FLII FLNA FLNC FLRT2 FLT3 FN1 FNDC1 FNTB FOXK1 FRMD5 FSCN1 FZD1 FZR1 GAL3ST4 GALNT10 GATAD2A GBF1 GBGT1 GBP4 GBP5 GCC1 GCH1 GEMIN5 GET4 GFI1 GGN GIMAP2 GIMAP5 GIMAP7 GLG1 GLIS1 GLIS2 GLT8D2 GLYR1 GNA11 GNA12 GNAI2 GNLY GPAA1 GPKOW GPR15 GPR153 GPR171 GPR174 GPR18 GPR4 GPR55 GPSM1 GRAP2 GRB10 GRM2 GRN GSDME GSN GSPT1 GTF3C1 GZMA GZMB GZMH GZMK GZMM HDLBP HECW2 HEPH HERPUD2 HGS HIC1 HIP1 HIVEP2 HK1 HLA-DOB HMGA2 HMGXB3 HMOX2 HMSD HOMER3 HPS4 HPS6 HRH1 HSF1 HSF5 HSPA1L HSPG2 HTRA1 HTRA3 HUS1 IBSP ICAM3 ICAM5 ICOS IDO1 IFFO2 IFNG IGF2 IGF2R IGFBP4 IGLL5 IGLON5 IGSF21 IKZF1 IKZF3 IL11 IL17RA IL18RAP IL21 IL2RB IL2RG IL9R ILK IMPDH1 INAFM2 INF2 INHBA INPP5A INTS1 INTS15 INTS5 IPO13 IQCE IRF1 IRF4 IRS1 ISG20 ISLR2 ISM1 ITGA11 ITGA2 ITGA3 ITGA5 ITGAD ITGAE ITGAL ITGB3 ITGB5 ITK ITPKA ITPR3 ITPRIP JAKMIP1 JCHAIN JPH2 KANK2 KATNIP KBTBD2 KCNK2 KCNQ5 KCTD10 KCTD11 KCTD5 KDELR2 KHNYN KIAA0753 KIF13A KIF1C KIF26B KIFC3 KIR2DL1 KIR2DL4 KIR3DL2 KIRREL1 KLF16 KLF7 KLHL4 KLRB1 KLRC1 KLRC4 KLRC4-KLRK1 KLRD1 KLRG1 KLRK1 LAG3 LAMA4 LAMB1 LAMB2 LAMC2 LAMP5 LANCL2 LASP1 LAX1 LCK LCN1 LCN8 LEMD2 LGALS1 LIMK1 LLGL1 LMNA LOXL1 LOXL2 LOXL3 LRFN3 LRP1 LRP10 LRRC15 LRRC20 LRRC41 LRRC75B LRRC8E LRWD1 LTA LTBP2 LTBP3 LUZP1 LY9 LYPLA2 LZTS1 LZTS2 MACF1 MAD1L1 MAGI2 MAMLD1 MAP1S MAP2K7 MAP4 MAP4K1 MAP4K4 MAP7D1 MAPK1 MAPK7 MAPKAPK3 MARVELD1 MCAM MCM3AP MCOLN1 MED15 MED16 MEGF6 MEI1 METRN MEX3B MEX3D MFAP2 MFGE8 MGAT4B MGAT5B MGRN1 MICAL2 MIDN MIER2 MITD1 MMP11 MMP13 MMP14 MMP16 MMP17 MMP2 MMP23B MMP8 MMP9 MMS19 MN1 MNT MOB3A MON1A MPRIP MRC1 MRC2 MRM2 MROH1 MRPL42 MRPS17 MRPS24 MS4A1 MSN MTCL1 MTERF2 MTHFD1L MTSS2 MUC21 MUL1 MVP MXRA5 MXRA7 MXRA8 MYBBP1A MYH10 MYH9 MYL9 MYO10 MYO1B MYO1C MYO1D MYO9B MZB1 N4BP2L1 NAB2 NACAD NAGLU NAGPA NAGS NANOS1 NCDN NCLN NCOR2 NCR1 NCR3 NCS1 NDEL1 NDST1 NDUFB1 NEK9 NES NETO1 NF2 NFATC4 NFKBIL1 NHERF2 NID2 NKG7 NKX3-2 NLGN2 NLRC3 NLRX1 NOL4L NPHP4 NPTX2 NRP2 NT5DC2 NT5E NTM NTMT2 NUDCD3 NUGGC NUTM2D NXN OGDH OLFML2B OLFML3 OPRL1 OSBPL3 OSBPL5 P2RX1 P2RX5 P2RY10 P2RY14 P3H1 P3H3 P3H4 P4HA2 PACS2 PACSIN2 PAGE2B PALM2AKAP2 PARN PARP9 PBX2 PCBP4 PCDH12 PCDH7 PCDHB7 PCDHGA4 PCDHGA9 PCDHGB1 PCDHGC3 PCDHGC5 PCOLCE PDCD1 PDCD11 PDE4A PDGFA PDGFB PDGFC PDGFRB PDLIM7 PDP1 PDPK1 PDPN PEX6 PFKL PGA5 PGAP6 PHC2 PHETA1 PHF14 PHF23 PHLDA2 PHLDB1 PHRF1 PI4K2A PIGQ PIM2 PINK1 PIP4K2B PIP5K1C PJA1 PKD1 PKD2 PKM PLA2G2A PLA2G2D PLAT PLAU PLAUR PLCB3 PLCD1 PLEC PLEKHA8 PLEKHG7 PLEKHM1 PLEKHM2 PLEKHN1 PLIN3 PLK3 PLOD1 PLOD3 PLPP4 PLPPR2 PLPPR5 PLXDC1 PLXNA3 PLXNB2 PMEPA1 PMM2 PNOC PODNL1 POFUT2 POFUT4 POLD2 POLM POLR2E POLRMT POM121 POM121C POMT2 POSTN POU2AF1 PPARD PPBP PPFIBP1 PPM1F PPP1R16A PPP1R18 PPP1R3F PPP1R9B PPRC1 PRAG1 PRF1 PRICKLE1 PRICKLE2 PRKAR1B PRKCB PRKCQ PRKCSH PRMT2IP PRPF8 PRRC2A PSD3 PSEN1 PSMB9 PSORS1C1 PSPH PTGER1 PTK7 PTPN7 PTPRC PTPRK PTTG1IP PURB PXDN PXN PYGB PYHIN1 RAB11FIP3 RAB11FIP5 RAB34 RAB37 RAB39B RAB3IL1 RABGGTA RAC1 RAI1 RALA RARA RARRES1 RASA3 RASAL3 RAVER1 RBFOX2 RBM15B RBP5 RCC1L RCN3 RELA RETSAT RFLNB RFX1 RFX8 RGMB RGS1 RGS13 RHBDF1 RHOBTB1 RHOH RIC8A RIN1 RING1 RIPOR1 RMDN3 RNF123 RNF135 RNF144A RNF216 RNF40 RNH1 RNMT RPAP1 RPS6KA6 RRBP1 RRP12 RTCA RTL6 RTL8C RTN4 RTP4 RTP5 RUNX1 RUNX2 RUSF1 RXFP3 SACS SAMD14 SAMD4A SART1 SASH3 SBF1 SCAMP2 SCAMP4 SCARF2 SCML4 SCRIB SCRN1 SCYL1 SDC2 SEC11C SEC14L2 SEC31A SEC61G SELENOK SEMA4F SEMA6B SERINC2 SERPINH1 SESN2 SETD1A SEZ6L2 SFXN3 SGCD SH2D1A SH2D1B SH3PXD2A SH3PXD2B SH3RF1 SHANK1 SHANK3 SHARPIN SHC1 SHC3 SHISAL1 SHROOM4 SIGLEC8 SIRPG SIT1 SKAP1 SKI SKIC2 SLA2 SLAMF1 SLAMF6 SLAMF7 SLC11A1 SLC12A4 SLC16A2 SLC16A9 SLC17A5 SLC22A17 SLC27A1 SLC27A3 SLC27A4 SLC29A1 SLC35A2 SLC35E1 SLC35E4 SLC35F2 SLC35F6 SLC36A1 SLC37A2 SLC38A12 SLC39A13 SLC39A7 SLC4A2 SLC52A2 SLC9A1 SLC9A5 SLFN12L SLX4 SMARCA4 SMARCB1 SMG6 SMIM3 SMTN SMURF1 SNAPC2 SNX19 SNX29 SNX33 SNX8 SORCS2 SOX11 SP140 SPARC SPATS2L SPECC1L SPHK1 SPIB SPIC SPIRE1 SPOCD1 SPOCK1 SPON2 SPRED1 SPRED2 SPRED3 SPRY2 SPRY4 SPTAN1 SRCAP SRF SRPX SRPX2 SSC5D SSH1 ST3GAL2 ST6GALNAC6 STAC STAP1 STARD3 STEAP3 STIMATE STING1 STK11 STK17A STK25 STK32B STMN3 STRIP1 STUB1 STX1A STX2 STX4 SUFU SUGCT SULF1 SUMF2 SUN1 SUPT6H SVIL SYDE1 SYNC SYNDIG1 TADA3 TAGAP TANC2 TANGO6 TAOK2 TAPBPL TBC1D10C TBC1D16 TBC1D24 TBL2 TBL3 TBX21 TBXA2R TCHHL1 TCL1A TDRD7 TEAD3 TECPR2 TELO2 TEP1 TESPA1 TFE3 TFIP11 TGFB1 TGFB1I1 TGFBI THBS2 THEMIS THRA THY1 TICAM1 TIGIT TIMP2 TIMP3 TK2 TLCD3A TLN1 TLN2 TLNRD1 TLR10 TM6SF2 TM9SF1 TMED4 TMED9 TMEM102 TMEM115 TMEM158 TMEM169 TMEM184B TMEM200B TMEM204 TMEM214 TMEM248 TMEM63B TMIGD2 TNC TNFRSF10D TNFRSF12A TNFRSF17 TNN TNRC18 TOP3B TOR4A TPBG TPCN1 TPM1 TPM2 TPM4 TRABD2B TRAF3IP3 TRAT1 TRIM39 TRIM4 TRIM69 TRIO TRMT61A TSC2 TSHR TSPAN18 TSPAN5 TSPAN9 TSR3 TSSC4 TTC24 TTC32 TTYH3 TUBB3 TULP4 TWF2 UBA1 UBASH3A UBD UBE2I UBE2L6 UBN1 UBTD1 UNC5B UPP1 URGCP URGCP-MRPS24 USP22 USP42 VARS1 VASH1 VASN VAT1 VCAN VCL VEGFA VIM VKORC1 VNN2 VOPP1 VPREB3 VPS18 VPS37B VPS41 VPS53 VSTM4 WDR1 WDR24 WDR46 WDR81 WFDC1 WIPI2 WLS XCL2 XPO6 XYLT1 YIPF2 YIPF3 YKT6 YWHAG YWHAH ZAP70 ZBED4 ZBP1 ZBTB22 ZBTB4 ZBTB47 ZC3H3 ZC3H7B ZC4H2 ZCCHC14 ZCCHC24 ZDHHC1 ZDHHC4 ZDHHC7 ZDHHC8 ZFAND3 ZFP41 ZFPM2 ZFTA ZFYVE1 ZHX3 ZMIZ1 ZMIZ2 ZNF142 ZNF205 ZNF213 ZNF282 ZNF316 ZNF319 ZNF362 ZNF365 ZNF462 ZNF469 ZNF517 ZNF598 ZNF626 ZNF629 ZNF646 ZNF653 ZNF668 ZNF683 ZNF696 ZNF697 ZNF80 ZNF831 ZNHIT6 ZSWIM4 ZSWIM8 ZYX
Column: 12920_2022_1184_MOESM3_ESM.xlsx-Table_S17-Unnamed_6
Caption: CIBERSORT algorithm. Feature engineering was conducted to filter OS-unrelated and cluster2-irrelevant variables (Additional file **3**)  Additional file 3. Supplementary Tables (S7-21)

Paper: PMC8862473 (part 2 of 3)
